Paper: PMC12831148
Source: Rummagene, which extracts columns of genes from supplementary tables. Genes are given as human symbols even where the study used another organism, and not in the table's order.

Column: iovs-67-1-36.nxml-Table-Gene_Name
Genes (7): AKT1, GAPDH, MT-CO1, MT-ND1, MT-ND6, POLRMT, TFAM
